Gene lists read by software from the paper's tables and supplementary files (Rummagene). Names were converted to human gene symbols, whatever the organism studied; row order is not kept.

Genes (154): AASS, ABCA13, ABCF1, ABHD1, ADAMTSL2, ADCY1, ADGRF5, ALG6, ANXA11, APLP2, ARMC9, ART3, AS3MT, ATP6V1H, BPIFB3, CAPN8, CASS4, CAT, CCDC141, CCDC146, CCDC66, CCDC91, CCER1, CD302, CDHR3, CDHR4, CDKL3, CENPC, CEP162, CHRNA6, CLEC4F, CLIP1, CLSTN3, COL19A1, COMMD9, CPLANE1, CPN2, CPT1B, CTH, DDR2, DELE1, DNAH6, DNAJC28, DOK1, DRC10, DTNBP1, DUS4L, DZANK1, EDARADD, EFNA4, ETAA1, FAM3B, FAT1, FERMT1, FEZ2, FILIP1, FRS3, FSIP2, GABRA2, GEMIN6, GPR137, HAPLN2, HDDC2, HEG1, HHAT, HTRA2, ICA1, IL20, INMT, KAT6A, L3MBTL2, LRRC43, LSG1, LTBP1, M6PR, MCOLN2, MCU, METTL25B, MFF, MPPED2, MRPL9, MSR1, MTIF2, MTRR, MYO5A, NABP2, NAV1, NDUFS2, NEFH, NFYA, NPHP4, NRXN1, NUDT12, OBSCN, OR10Q1, PABPC4, PAIP1, PCM1, PCNX3, PEAK1, PHYHD1, PIK3C2A, PLEKHA6, PM20D1, PNLIPRP1, PNPLA8, PRELID2, PRMT5, PRODH, PROX2, PRRC2C, RANBP17, RASL10A, RC3H2, REG3G, RGL1, RLBP1, RMDN3, RXFP1, SAMD13, SAMD9, SASS6, SEMA4F, SGSM3, SLC28A2, SLC2A9, SLC30A3, SLC9C1, SOD1, SPAG16, SPDYA, SRSF12, STING1, SYTL2, TANC1, THEM5, THEMIS2, TIAL1, TLR4, TMEM126B, TMEM161B, TMEM212, TOR2A, TRAPPC10, TRAPPC3L, TRH, UAP1L1, UBXN10, USP50, VWA2, WDFY4, WDR49, ZDHHC13, ZNF76
Column: 41467_2024_52811_MOESM6_ESM.xlsx-Tabelle1-Unnamed_17

Genes (2070): AANAT, ABCA13, ABCB1, ABCB10, ABCC2, ABCC8, ABCG1, ABHD12, ABL1, ABLIM1, ABLIM2, ABLIM3, ABRAXAS2, ABTB2, ABTB3, ACACA, ACACB, ACADL, ACADSB, ACER3, ACKR3, ACOX3, ACSL3, ACSL5, ACSL6, ACSM1, ACSM5, ACSS3, ACTL8, ACTR5, ACYP2, ADAM12, ADAM19, ADAM22, ADAM32, ADAM9, ADAMTS10, ADAMTS15, ADAMTS16, ADAMTS17, ADAMTS19, ADAMTS5, ADAMTS8, ADAMTSL1, ADCK5, ADCY2, ADGRD1, ADGRE2, ADH7, ADIPOR2, ADRA1D, AFAP1, AFF3, AFF4, AFG3L2, AFMID, AGAP1, AGBL2, AGBL4, AGFG1, AGK, AGMO, AGO2, AGPAT4, AGTRAP, AHNAK2, AHRR, AIG1, AJAP1, AK5, AKAP6, AKIRIN2, AKNA, AKT3, ALDH18A1, ALG12, ALG14, ALG5, ALKBH3, ALMS1, ALPK2, AMACR, AMBRA1, AMPH, ANAPC16, ANG, ANK3, ANKH, ANKRD10, ANKRD29, ANKRD66, ANKS1B, ANKS4B, ANKS6, ANO2, ANO3, ANO4, ANPEP, ANXA11, AOPEP, AP2A1, AP3B1, AP3S2, APAF1, APLF, APMAP, APP, APPBP2, AQP9, ARF5, ARFGEF3, ARGLU1, ARHGAP11A, ARHGAP12, ARHGAP15, ARHGAP25, ARHGAP26, ARHGAP28, ARHGAP39, ARHGAP44, ARHGEF10, ARHGEF28, ARHGEF7, ARID1B, ARIH1, ARK2C, ARPC1A, ARPC1B, ARSB, ARVCF, ASAP1, ASB16, ASB4, ASB7, ASCC1, ASCC3, ASPA, ASRGL1, ASTN1, ASTN2, ASXL1, ATAD1, ATAD2, ATE1, ATF6, ATG13, ATG14, ATL1, ATP10A, ATP10B, ATP2A2, ATP5F1A, ATP8A2, ATP9A, ATPSCKMT, ATRN, ATRNL1, ATXN1, AUTS2, B3GAT1, B3GAT2, B3GLCT, B3GNT2, B4GALT6, BAAT, BAIAP2, BAIAP2L2, BARD1, BBS2, BBS9, BCAS1, BCAS3, BCKDHB, BEND5, BEST1, BHMT, BICC1, BICD2, BLK, BLM, BLMH, BLTP3B, BMP10, BNC2, BNIP5, BOP1, BPIFB1, BRD10, BRD2, BRD8, BRINP3, BRIP1, BRWD1, BTBD19, BTBD3, BTBD9, BTRC, BUB1B, C1D, C1QL2, C1QTNF2, C1QTNF9, C2CD2, C5, C6, C7, C9orf72, CA10, CA4, CA6, CA8, CAAP1, CABLES1, CACHD1, CACNA1A, CACNA1B, CACNA1S, CACNA2D1, CACNG2, CACNG3, CACTIN, CACYBP, CALB2, CALN1, CALU, CAMTA1, CAP2, CAPN13, CAPN8, CARHSP1, CARMIL1, CARS2, CASP2, CASP9, CASQ2, CASTOR2, CATSPERD, CBFA2T2, CBS, CBX5, CC2D1B, CCBE1, CCDC102B, CCDC125, CCDC141, CCDC146, CCDC148, CCDC152, CCDC170, CCDC175, CCDC178, CCDC192, CCDC27, CCDC34, CCDC40, CCDC57, CCDC6, CCDC60, CCDC7, CCDC92, CCL17, CCL21, CCL22, CCNE2, CCNH, CCNI2, CCNJL, CCNL2, CCSER2, CD151, CD163L1, CD226, CD82, CD83, CDA, CDC14B, CDC16, CDC27, CDC42BPA, CDC42EP4, CDC42SE2, CDCA4, CDH11, CDH13, CDH17, CDH18, CDH2, CDH20, CDH22, CDH23, CDH4, CDH6, CDH8, CDHR1, CDK1, CDK14, CDK5RAP2, CDK6, CDKAL1, CDNF, CDRT4, CDYL, CELA1, CELF5, CELF6, CENPF, CENPP, CENPQ, CEP120, CEP128, CEP162, CEP170B, CEP192, CEP41, CEP57L1, CEPT1, CERS1, CERS4, CFAP410, CFAP54, CFAP57, CFAP58, CFAP69, CFDP1, CGA, CHAF1B, CHCHD3, CHD6, CHD7, CHIT1, CHN2, CHODL, CHORDC1, CHRM2, CHRM3, CHRNA7, CHST11, CHST15, CHST9, CIMAP3, CIMIP2A, CKAP2L, CLASP1, CLBA1, CLCN1, CLDN14, CLEC16A, CLEC17A, CLIC5, CLIP1, CLK4, CLNK, CLPB, CLPTM1L, CLVS1, CLVS2, CLYBL, CMIP, CMTM3, CMTM4, CMTR1, CNBD1, CNGA3, CNGB3, CNNM2, CNNM4, CNPY1, CNST, CNTN1, CNTN5, CNTNAP2, CNTNAP4, CNTNAP5, COG2, COG6, COG7, COL11A1, COL13A1, COL14A1, COL19A1, COL22A1, COL24A1, COL4A1, COL4A2, COL4A3, COL4A4, COL5A1, COLEC10, COLEC11, COLEC12, COP1, COPG2, CPA1, CPA4, CPA5, CPAMD8, CPD, CPEB1, CPLX4, CPNE3, CPSF1, CPSF7, CPVL, CRADD, CRB1, CREB3L1, CRIM1, CRISP1, CRISP2, CRISP3, CRLS1, CRPPA, CRTAC1, CRTC2, CRTC3, CRYGN, CRYL1, CSF2RB, CSGALNACT1, CSMD1, CSMD2, CSRP3, CTBP1, CTBP2, CTDSPL2, CTNNA1, CTNNA2, CTNNA3, CTNNBL1, CTNND2, CTR9, CTTNBP2, CUBN, CUEDC1, CUL3, CUX1, CWC22, CWC27, CYRIB, DAAM2, DAB1, DACH2, DAPK2, DCAF13, DCAF4, DCDC2, DCLK1, DCLRE1A, DCLRE1C, DCTN4, DDAH1, DDX19A, DDX31, DEFB114, DEK, DENND1A, DENND5A, DEPDC1B, DEPDC5, DEPDC7, DEPTOR, DERL3, DGCR8, DGKB, DGKI, DHRS3, DHRSX, DHX35, DIAPH2, DIDO1, DIP2B, DIS3L2, DISC1, DISP1, DLC1, DLG2, DLGAP1, DLGAP2, DLGAP5, DMD, DMXL1, DNAAF1, DNAH10, DNAH11, DNAH17, DNAH3, DNAH5, DNAH7, DNAH9, DNAI2, DNAI3, DNAJB6, DNAJC1, DNAJC11, DNAJC3, DNER, DNM3, DNMBP, DNMT1, DOCK1, DOCK10, DOCK2, DOCK4, DOCK9, DOK2, DOK5, DOK6, DOK7, DPM1, DPP10, DPP6, DPT, DPYD, DRC1, DRC11, DRC8, DRG1, DSC2, DSCAM, DSG1, DST, DTD1, DTNBP1, DTWD2, DUSP14, DYM, DYNC1H1, DYNC1I1, DYNC2H1, EBF1, EBF2, ECM2, ECPAS, EDARADD, EDDM3A, EDDM3B, EDIL3, EEF2K, EFCAB5, EFCAB6, EFNA5, EFNB2, EGFLAM, EGFR, EGLN3, EGR2, EHBP1, EIF3A, EIF3F, EIF4A3, EIF5B, EIPR1, ELFN2, ELL2, ELOVL7, ELP3, ENGASE, ENKUR, ENOX1, ENPP1, ENTPD1, ENTPD6, ENTREP1, ENTREP2, EP300, EPB41L1, EPB41L2, EPB41L3, EPB41L4A, EPHB2, EPHX2, EPM2A, EPN2, EPS15L1, EPX, EQTN, ERC1, ERCC4, ERGIC1, ERI1, ERI3, ERO1B, ERP27, ESRRG, ESYT2, ETFA, ETHE1, ETNK2, EXOC4, EXOC6B, EXOSC3, EXOSC8, EXPH5, EXT2, EXTL1, EXTL3, EYA1, EYA2, EYS, EZH2, FABP6, FADS2, FAIM2, FAM107B, FAM120A, FAM13C, FAM227B, FAM228A, FAM78B, FANCI, FANCL, FARP1, FARP2, FASTKD3, FAT2, FBN2, FBXL16, FBXL7, FBXO17, FBXO21, FBXO34, FBXO44, FBXO6, FBXW11, FCGR1A, FER1L6, FES, FGD3, FGD6, FGF1, FGF10, FGF14, FGFR2, FHIP2A, FHOD3, FILIP1, FJX1, FKBP6, FKBP7, FKTN, FLRT2, FLT1, FLVCR1, FLYWCH2, FMN1, FMNL2, FN1, FNBP1, FNDC1, FNDC3A, FNDC7, FOCAD, FOXC1, FOXF2, FOXI2, FOXK1, FOXP2, FPR2, FREM1, FREM2, FRK, FRMD1, FRMD3, FRMD4A, FRMD5, FRMPD1, FRMPD2, FRY, FSCN3, FSD1, FSD1L, FSIP1, FSTL4, FTH1, FTMT, FTO, FURIN, FUT9, FXYD5, FYB2, G3BP1, GABBR2, GABRA5, GABRB3, GABRG3, GALK2, GALNT1, GALNT10, GALNT14, GALNT17, GALNT6, GALNT9, GANC, GAREM1, GARIN1B, GARIN6, GARRE1, GAS2, GAS7, GATA4, GATAD2A, GATD3, GBP3, GBX2, GCH1, GCNT2, GDF1, GEN1, GFAP, GFRA3, GGACT, GHR, GJA10, GLB1L2, GLCCI1, GLCE, GLI3, GLIS1, GLIS3, GLMN, GLRA1, GLRX, GLT8D2, GMDS, GNAI1, GNAQ, GNB1, GNG14, GOLM2, GP6, GPATCH4, GPC3, GPC5, GPC6, GPHN, GPI, GPLD1, GPR132, GPR137B, GPR139, GPR155, GPR176, GPR20, GRAMD1B, GRAP2, GRIA1, GRIA4, GRID1, GRIK2, GRIK4, GRIN3A, GRIP1, GRK3, GRM1, GRM5, GRM8, GRPEL1, GRXCR2, GSDME, GSE1, GSG1L, GSR, GSTO2, GTF3C1, GUCA2B, GULP1, HABP4, HACE1, HAUS1, HCN1, HCRTR2, HDAC1, HDAC4, HDLBP, HECW1, HECW2, HELZ2, HEMK2, HEPACAM2, HEXA, HEXIM2, HGS, HIPK2, HIVEP1, HIVEP3, HK1, HLF, HMBOX1, HMCN1, HMCN2, HOOK1, HOOK3, HPD, HPS1, HPSE2, HRH2, HS3ST3A1, HS6ST2, HS6ST3, HSBP1, HTR2A, HTR5A, HTT, HUS1, HYDIN, ICE1, IDO2, IFNE, IFNGR1, IFNK, IFT27, IFT38, IFT81, IGF1R, IGF2BP3, IGFN1, IGHMBP2, IGSF3, IGSF5, IKZF2, IL13, IL18RAP, IL19, IL1RAPL1, IL20RA, IL24, IL4, IL6ST, IL7, IMMP2L, IMPG1, INF2, ING5, INO80, INPP5B, INSR, INSYN2A, INSYN2B, INTS2, INTS8, INVS, IPO11, IPO5, IQANK1, IQGAP1, IQSEC2, IQSEC3, IRGM, ITCH, ITGA8, ITGB1, ITPK1, ITPKB, ITPR2, ITPRIP, ITSN2, IWS1, JAM2, JAZF1, JMJD1C, JUP, KAT7, KATNIP, KAZN, KCNC1, KCNC3, KCND2, KCND3, KCNG1, KCNH5, KCNH7, KCNJ1, KCNJ16, KCNJ6, KCNK1, KCNK10, KCNK2, KCNK6, KCNMA1, KCNMB4, KCNQ3, KCNT2, KCTD16, KDM1A, KDM1B, KDM3B, KDM4B, KDM4C, KDM8, KHDRBS1, KHDRBS2, KHDRBS3, KIAA0040, KIAA0319L, KIAA0753, KIAA1671, KIF11, KIF13A, KIF13B, KIF20B, KIF21B, KIF26B, KIF2A, KIF3A, KL, KLF12, KLF7, KLHL1, KLHL11, KLHL17, KLHL21, KLHL3, KLRC2, KMT2C, KSR2, L3MBTL2, LAMA1, LAMA4, LAMB3, LAMB4, LARGE1, LARGE2, LATS1, LBH, LCA5, LCK, LCT, LDAF1, LDAH, LDLRAD3, LDLRAD4, LGALS3, LGMN, LGR4, LHFPL3, LHFPL6, LHX1, LILRB3, LIMS2, LIN9, LINGO2, LIPC, LIPJ, LMBR1, LMNTD1, LMO7, LMTK1, LONP2, LONRF1, LONRF2, LOX, LOXL4, LPAR1, LPL, LPO, LRCH1, LRFN2, LRIT1, LRIT2, LRMDA, LRP5, LRP8, LRPAP1, LRPPRC, LRRC1, LRRC18, LRRC20, LRRC38, LRRC4B, LRRC63, LRRC8B, LRRC8C, LRRC8D, LRRC9, LRRFIP1, LRRIQ1, LRRK1, LRRK2, LRRTM3, LRSAM1, LTBP1, LUZP1, LYPD8, LYRM4, MACC1, MACROD2, MAD2L2, MAGI2, MAK, MALRD1, MALT1, MAN1A1, MAN2A1, MAP1B, MAP2, MAP2K1, MAP2K4, MAP2K5, MAP2K6, MAP3K11, MAP3K20, MAPDA, MAPK7, MAPK8, MARCHF4, MAS1, MATR3, MBD2, MBD5, MBNL2, MBOAT2, MCF2L, MCM6, MCM9, MCOLN2, MCOLN3, MCTP2, MED10, MED13L, MED24, MED25, MED27, MED4, MEF2D, MEGF10, MEIKIN, MEIS1, MEP1A, MEP1B, MEST, METRNL, METTL15, METTL8, MGAM, MGAT4A, MGAT4C, MGAT5, MGMT, MGRN1, MICAL3, MICALL1, MICB, MICU1, MICU3, MIMS1, MINDY3, MIPOL1, MLANA, MMAB, MMP11, MMP16, MMUT, MNAT1, MOB2, MOB3B, MOCS1, MORN4, MOSMO, MOV10L1, MPND, MPP7, MPPED2, MREG, MROH1, MROH7, MRPL20, MRPL21, MRPS27, MRPS6, MRS2, MRTFA, MSI2, MSR1, MSRA, MSX1, MTERF1, MTMR10, MTOR, MTPN, MTRR, MTSS1, MTURN, MTUS1, MUC19, MVP, MYCBP2, MYH11, MYH13, MYH14, MYH3, MYH8, MYO16, MYO18B, MYO1E, MYO1F, MYO3A, MYO5B, MYO6, MYO9A, MYO9B, MYOT, MYOZ3, MYT1L, MYZAP, NAA35, NAALAD2, NALCN, NALF1, NAV2, NAV3, NAXD, NBAS, NBEA, NCAM1, NCAM2, NCF4, NCKAP1L, NCKAP5, NCKAP5L, NCOA1, NCOA3, NCS1, NDUFAF2, NDUFAF6, NEBL, NEDD4L, NEDD9, NEFM, NEGR1, NEK7, NELL1, NETO1, NEURL1, NF2, NFASC, NFIA, NFIB, NFYC, NIBAN1, NIBAN2, NID1, NIM1K, NIN, NINJ2, NKAIN1, NKAIN2, NKD1, NLRC4, NLRP11, NLRP12, NLRP5, NMT1, NOC2L, NOL10, NOL4L, NOL8, NOSTRIN, NOTCH3, NOTCH4, NPAP1, NPAS3, NPFFR1, NQO2, NR1H2, NR3C1, NRCAM, NRG1, NRG2, NRG3, NRP1, NRP2, NRSN1, NRXN1, NSF, NSMCE1, NSMCE2, NSMCE4A, NSRP1, NSUN2, NT5C3B, NT5DC1, NTNG1, NTNG2, NUDT15, NUDT5, NUGGC, NUMB, NUP188, NUP62, NUP85, NVL, NYAP2, OCA2, ODF1, ODF2, OGDH, OGFOD3, OGN, OLAH, OLFM3, OMA1, OPCML, OPN5, ORC3, OSBP, OSBPL1A, OSBPL8, OSGIN1, OTOG, OTOGL, OTUD7A, OTULIN, OXR1, P2RX6, PACRG, PAFAH2, PAK1IP1, PALM2AKAP2, PANK1, PANO1, PAPPA, PAPPA2, PAQR5, PARD3, PARP6, PARPBP, PARVB, PATL1, PAX4, PAX8, PAXIP1, PBX1, PCBP3, PCCA, PCDH15, PCNX2, PCP4, PCSK2, PCSK6, PDE10A, PDE1A, PDE1C, PDE4D, PDE6A, PDE6B, PDE7B, PDGFRB, PDP1, PDSS1, PDZD2, PDZD9, PDZRN4, PEX16, PEX5, PFDN4, PHACTR1, PHACTR2, PHACTR3, PHACTR4, PHF13, PHF2, PHF20, PHF21A, PHF21B, PHLDB3, PHLPP1, PI4K2A, PID1, PIDD1, PIGK, PIGN, PIGU, PIK3C2G, PIK3C3, PIK3R6, PINX1, PIP4K2A, PISD, PITPNM2, PITPNM3, PJVK, PKD1L1, PKHD1, PKIA, PKM, PKMYT1, PKP4, PLA2G6, PLA2G7, PLAA, PLCB1, PLCB4, PLCG1, PLCG2, PLCL1, PLD5, PLEK, PLEKHA2, PLEKHA3, PLEKHA7, PLEKHA8, PLEKHG3, PLEKHG7, PLEKHM2, PLEKHM3, PLPP1, PLPPR1, PLXNA4, PML, PMP22, PNLDC1, PNPLA1, POFUT1, POGK, POGZ, POLA2, POLD1, POLDIP3, POLE, POLN, POLR2L, POLR3E, POMT2, POSTN, POT1, POU6F2, PPA1, PPFIA1, PPHLN1, PPIL6, PPM1A, PPM1D, PPP1R16A, PPP1R16B, PPP1R3A, PPP2R2B, PPP2R2C, PPP2R5C, PPP3R2, PPT2, PRDM11, PRDM15, PRDM2, PRDM6, PREP, PREPL, PREX1, PRKAG2, PRKAR1B, PRKCB, PRKD1, PRKD2, PRKDC, PRKG1, PRKN, PRKRA, PRLR, PRMT3, PRND, PRNP, PRPF18, PRR5, PRUNE2, PRXL2A, PSD2, PSD3, PSD4, PSEN1, PSMB3, PSMB8, PSMB9, PSPC1, PSTPIP2, PTAR1, PTBP3, PTCH1, PTGR1, PTGR2, PTK2, PTK2B, PTK6, PTP4A3, PTPDC1, PTPN1, PTPN14, PTPN2, PTPN20, PTPRB, PTPRD, PTPRJ, PTPRK, PTPRM, PTPRN2, PTPRQ, PTPRR, PTPRS, PUM2, PVALB, PWP2, PXDC1, PXDN, PXDNL, QTGAL, R3HCC1L, R3HDM1, RAB20, RAB22A, RAB2A, RAB31, RAB3C, RAB3IL1, RAB3IP, RAB40C, RAB6A, RABGAP1L, RABGEF1, RAD21L1, RAD23B, RAD50, RAI1, RALBP1, RAPGEF3, RAPGEF4, RAPGEF5, RAPGEF6, RASA3, RASAL1, RASAL2, RASGEF1A, RB1, RBFOX1, RBM20, RBM22, RBM25, RBM33, RCAN2, RCC1, RCC1L, RCCD1, RCN1, RCOR1, RDH10, REC114, RELN, RERE, REV1, REV3L, RFC3, RFXAP, RGR, RGS18, RGS20, RGS7, RHAG, RHBDF2, RHBDL1, RHEB, RHOBTB1, RHOBTB3, RHOT2, RHPN2, RILPL1, RIMBP2, RIMS2, RIN2, RIN3, RIPOR2, RIPOR3, RIPPLY3, RIT2, RMDN1, RNASE11, RNASE4, RNF125, RNF130, RNF138, RNF144B, RNF152, RNF180, RNF182, RNF2, RNF20, RNF213, RNF217, RNLS, ROCK1, RORA, RPA1, RPAP2, RPH3A, RPLP2, RPS5, RPS6KA2, RPS6KC1, RPTOR, RSPH1, RSPO2, RSU1, RTN1, RUMY1, RUNDC3B, RUNX1, RUNX1T1, RUNX2, RUSF1, RXFP2, RXRG, RYR1, RYR2, RYR3, SACK1D, SACK1E, SACS, SALL4, SAMD12, SAMD4A, SAMD5, SAMD9, SAMD9L, SAMSN1, SARDH, SAV1, SAXO1, SAXO4, SBK1, SCAF8, SCAPER, SCARA5, SCARB1, SCGN, SCML4, SCN2A, SCPEP1, SCRIB, SCRN3, SCUBE1, SDK1, SDK2, SDR42E2, SEC11C, SEMA3D, SEMA5A, SENP1, SENP8, SEPTIN14, SEPTIN8, SERAC1, SERINC1, SERP2, SERPINB10, SERPINB12, SERPINB5, SERPINB7, SESTD1, SETD1B, SETDB2, SF3A1, SF3A3, SFMBT2, SFXN5, SGCD, SGCG, SGCZ, SGK2, SGMS1, SGO2, SGPP2, SH2B2, SH2D2A, SH2D4B, SH3BP5L, SH3PXD2A, SH3PXD2B, SH3RF2, SH3RF3, SHANK2, SHANK3, SHC3, SHCBP1, SHISA2, SHISAL2A, SHLD2, SIL1, SIN3B, SIPA1L2, SIRAL2, SKIC3, SLC12A7, SLC15A1, SLC16A10, SLC16A14, SLC19A2, SLC19A3, SLC22A16, SLC23A2, SLC24A2, SLC24A3, SLC24A4, SLC25A10, SLC25A13, SLC25A17, SLC25A22, SLC25A42, SLC25A52, SLC26A2, SLC29A3, SLC2A12, SLC30A5, SLC32A1, SLC35F1, SLC37A1, SLC38A9, SLC39A10, SLC39A11, SLC39A12, SLC39A4, SLC3A1, SLC44A1, SLC44A5, SLC45A1, SLC5A12, SLC5A3, SLC5A7, SLC6A16, SLC6A3, SLC6A4, SLC6A5, SLC71A2, SLC7A8, SLC8A1, SLCO3A1, SLF1, SLTM, SLX4IP, SMAD2, SMAD9, SMAP1, SMARCAL1, SMARCB1, SMC5, SMC6, SMIM11, SMIM13, SMKR1, SMOX, SMYD2, SMYD3, SNCAIP, SND1, SNRNP35, SNRNP40, SNRNP70, SNRPA1, SNTB1, SNTG1, SNX13, SNX19, SNX29, SNX7, SORBS1, SORCS1, SORCS2, SORCS3, SOX13, SOX30, SOX5, SOX6, SPAG16, SPAG6, SPAG9, SPATA13, SPATA22, SPATA45, SPATA7, SPATS2L, SPC25, SPECC1L, SPEF2, SPG11, SPHKAP, SPIDR, SPINK5, SPIRE1, SPOCD1, SPOCK1, SPP2, SPPL3, SPTAN1, SPTB, SPTBN1, SPTY2D1, SRBD1, SREBF1, SRFBP1, SRGAP2, SRP68, SRP9, SS18, SSBP2, SSBP3, SSH2, ST14, ST3GAL1, ST3GAL2, ST6GALNAC3, ST7, ST8SIA4, STAB2, STAP2, STARD13, STAU2, STC1, STEAP2, STK10, STK24, STK32B, STK33, STMN4, STRIP2, STUM, STX10, STX18, STX2, STX7, STX8, STXBP3, STYX, SUCLA2, SUCO, SUGCT, SULF1, SUN3, SUPT20H, SUSD4, SYCP1, SYDE2, SYK, SYN3, SYNC, SYNE3, SYNJ2, SYNJ2BP, SYT1, SYT14, SYT2, TAC4, TADA2A, TAF1A, TAF3, TAF4B, TAFA2, TAFA5, TAL2, TALDO1, TANC1, TANGO2, TANK, TAOK3, TAP1, TAP2, TARBP1, TAS2R39, TBC1D14, TBC1D16, TBC1D21, TBC1D22A, TBC1D30, TBCA, TBCD, TBX4, TBX5, TCEANC2, TCTN3, TDRD3, TEAD4, TECPR2, TEK, TEKT5, TENM2, TERB2, TEX10, TEX36, TFAP2A, TFAP2B, TFAP2D, TFF3, TGFBI, TGM5, TGM6, THAP3, THEM6, THG1L, THRAP3, THSD4, THSD7A, THSD7B, TIPE2, TJP3, TK1, TLE3, TLE6, TLL2, TLN2, TM2D1, TM9SF2, TM9SF4, TMC5, TMCC3, TMEM117, TMEM123, TMEM125, TMEM131, TMEM135, TMEM139, TMEM14B, TMEM167A, TMEM170B, TMEM178B, TMEM244, TMEM260, TMEM278, TMEM38B, TMEM62, TMEM67, TMEM71, TMEM86A, TMIGD1, TMIGD2, TMPRSS12, TMPRSS15, TMTC2, TMTC4, TMX3, TNFRSF19, TNFRSF21, TNFRSF8, TNN, TNR, TNRC6B, TNRC6C, TNS3, TNXB, TOX, TOX2, TP53BP1, TPK1, TPM2, TPM4, TPMT, TPP2, TRAF6, TRAK2, TRAPPC10, TRAPPC8, TRAPPC9, TRDMT1, TRDN, TREM1, TRERF1, TRHDE, TRIM16, TRIM29, TRIM35, TRIM36, TRIM44, TRIM63, TRIOBP, TRIQK, TRMT10B, TRMT9B, TRPC4, TRPC6, TRPC7, TRPM1, TRPS1, TRRAP, TRUB1, TSBP1, TSC22D1, TSHZ2, TSHZ3, TSPAN14, TSPAN2, TSPAN4, TSPAN9, TSPEAR, TTBK2, TTC13, TTC27, TTC28, TTC3, TTC39B, TTC6, TTC7A, TTC7B, TTLL5, TTLL7, TTR, TUBB4B, TUBE1, TUBGCP4, TULP4, TUSC3, TUT4, TWIST2, TWSG1, TXNDC9, TXNRD2, UBAC2, UBASH3A, UBE2H, UBE2L6, UBE2O, UBE3B, UBQLN1, UBXN4, UEVLD, UFD1, UGT3A1, UMAD1, UMODL1, UNC13C, UNC45A, UNC50, UNC5B, UNC80, UPF1, UPF2, UPF3A, UPP1, USH1C, USH2A, USP12, USP20, USP24, USP25, USP32, USP42, USP43, USP44, USP7, USPL1, UTRN, VAPB, VAT1L, VAV1, VAV2, VAV3, VDAC1, VEZT, VIPR2, VIT, VNN1, VPS26C, VPS33B, VPS37B, VPS45, VPS50, VPS52, VRK2, VSIR, VSTM2B, VTI1A, VWA1, VWA3A, VWA3B, VWA5B1, VWA8, VWC2, VWDE, VWF, WASHC4, WASHC5, WASL, WDFY1, WDFY4, WDR33, WDR5, WDR64, WDR7, WDR72, WDR76, WDR86, WDR90, WDSUB1, WFS1, WIPF1, WNK1, WNK2, WRN, WTIP, WWOX, WWP1, XKR6, XPO6, XRCC4, XRCC5, ZBTB22, ZBTB44, ZBTB7C, ZC3H12D, ZC3H13, ZC3H18, ZCCHC10, ZCCHC17, ZCCHC24, ZDHHC14, ZDHHC2, ZDHHC20, ZDHHC6, ZEB1, ZFAND3, ZFAT, ZFHX2, ZFHX4, ZFPM2, ZFR2, ZFYVE21, ZFYVE9, ZKSCAN2, ZMAT4, ZMIZ1, ZMYM2, ZMYM4, ZNF106, ZNF146, ZNF160, ZNF19, ZNF236, ZNF250, ZNF277, ZNF345, ZNF350, ZNF354A, ZNF354B, ZNF365, ZNF385B, ZNF407, ZNF420, ZNF43, ZNF438, ZNF44, ZNF461, ZNF483, ZNF490, ZNF516, ZNF517, ZNF521, ZNF532, ZNF536, ZNF564, ZNF569, ZNF573, ZNF664, ZNF669, ZNF670, ZNF710, ZNF750, ZNF75A, ZNF790, ZNF791, ZNF800, ZNF804B, ZNF875, ZNRF2, ZRANB1, ZRANB3, ZSCAN29, ZYG11B, ZZEF1
Column: 41467_2024_52811_MOESM8_ESM.xlsx-Tabelle1-Supplementary_Data_5_List_of_candidate_genes_under_selective_sweeps_in_T_poliocephalus_compared_to_T_francoisi_Tfra_2_0_reference_genome

Genes (868): AANAT, ABCA5, ABCA6, ABCA8, ABCA9, ABRAXAS2, ACADSB, ACOT9, ACOX1, ACTG1, ACTN3, ACY3, ADAM12, ADAM8, ADGRA1, ADH7, AFF2, AFMID, AGPAT3, AHNAK, AIP, AIRE, AJAP1, ALDH3A1, ALDH3A2, ALDH3B1, ALDH3B2, ALYREF, ANAPC11, ANKRD13D, ANKRD54, ANO1, AOPEP, AP2A2, AP2S1, AP5B1, APOC1, APOC2, APOC4, APOE, APOO, APOOL, APTX, ARHGAP35, ARHGAP4, ARHGDIA, ARHGEF16, ARL13A, ARL16, ARL2, ARMC7, ARMCX1, ARMCX2, ARMCX3, ARMCX4, ARMS2, ARSF, ARSH, ARSL, ARX, ASCL2, ASPSCR1, ASRGL1, ATE1, ATG2A, ATL3, ATP5PD, AVPR2, B3GAT3, B4GALT1, B4GAT1, BAD, BAG3, BAHCC1, BAIAP2, BAIAP2L2, BANF1, BATF2, BAX, BBC3, BBS1, BCAM, BCAT2, BCCIP, BCL3, BEST1, BICRA, BIRC5, BLOC1S3, BNIP3, BPHL, BRMS1, BRSK2, BSCL2, BSPH1, BTAF1, BTBD16, BTBD17, BTK, BUB3, C1QTNF1, C5AR1, C5AR2, CA11, CABP2, CABP4, CABP5, CALM3, CALY, CANT1, CAPN1, CARD10, CARD14, CARD8, CARNS1, CARS1, CASKIN2, CATSPER1, CATSPERH, CATSPERZ, CBLC, CBX2, CBX4, CBX6, CBX8, CBY1, CCDC137, CCDC22, CCDC27, CCDC40, CCDC57, CCDC61, CCDC8, CCDC85B, CCDC87, CCDC88B, CCDC9, CCL14, CCL15, CCL16, CCND1, CCNY, CCS, CD151, CD248, CD300A, CD300C, CD300E, CD300H, CD300LB, CD7, CD81, CD99, CDC14B, CDC42BPG, CDC42EP1, CDC42EP2, CDC42EP4, CDCA5, CDHR5, CDK2AP2, CDK3, CDKN1C, CDR2L, CDX4, CEACAM16, CEACAM19, CEND1, CENPI, CENPX, CEP104, CEP131, CEP295NL, CFAP410, CFAP46, CFL1, CHID1, CHKA, CHM, CHMP6, CHRM1, CHST15, CHST7, CKM, CLASRP, CLCF1, CLPTM1, CLRN3, CNIH2, COG1, CORO1B, CPSF4L, CPSF7, CPT1A, CPXM2, CRACR2B, CREM, CRX, CSKMT, CSNK1D, CST6, CSTF2, CTBP2, CTSD, CTSF, CTSV, CTSW, CTTN, CUZD1, CYGB, CYLC1, CYTH1, CYTH2, CYTH4, DACH2, DACT3, DAGLA, DAPP1, DBP, DCXR, DDB1, DDIT4L, DDX17, DDX53, DEAF1, DENND10, DFFB, DHCR7, DHDH, DHX32, DHX34, DLL1, DMBT1, DMC1, DMPK, DMWD, DNAH17, DNAI2, DNAJA1, DNAJB14, DNAL4, DNASE1L1, DNMT3L, DOCK1, DPF2, DPP3, DPYSL4, DRAP1, DRD4, DRP2, DUS1L, DUSP22, DUSP8, EBF3, ECHS1, EDRF1, EEF1AKMT2, EEF1G, EFEMP2, EHBP1L1, EHD1, EHD2, EIF1AD, EIF2S3, EIF3A, EIF3L, EIF4A3, ELFN2, ELSPBP1, EMCN, EMD, EML2, EML3, EMP3, ENDOV, ENGASE, ENPP7, EPS8L2, ERCC1, ERCC2, ERCC6L2, ERLN, ESRRA, EVPL, EXOC2, EXOC3L2, EXOC7, FAAP100, FADD, FADS1, FADS2, FADS3, FAM120B, FAM227A, FAM24A, FAM24B, FAM50B, FAM53B, FAM89B, FANCC, FANK1, FASN, FAU, FBF1, FBXO46, FDXR, FEN1, FERMT3, FGF19, FGF21, FGF3, FGF4, FGF9, FGFBP3, FGFR2, FIBP, FKBP2, FKRP, FLNA, FLRT1, FMR1, FMR1NB, FN3K, FN3KRP, FOSB, FOSL1, FOXA3, FOXC1, FOXF2, FOXI2, FOXJ1, FOXK2, FOXP3, FOXQ1, FRMD8, FSCN2, FTH1, FTL, FUOM, FUT1, FZD8, GAA, GAL, GAL3ST3, GALK1, GALR2, GALR3, GANAB, GATD1, GATD3, GCAT, GCGR, GEMIN7, GGA1, GGA3, GIPR, GJD4, GLA, GLRX3, GMDS, GNG3, GNG8, GPHA2, GPR137, GPR142, GPR152, GPR26, GPR4, GPR50, GPRC5C, GPS1, GRB2, GRIN2C, GRIN2D, GRK2, GRK5, GRWD1, GSTP1, GTPBP1, HABP4, HAX1, HCFC1, HEXD, HGS, HID1, HIF3A, HMX2, HMX3, HNRNPH2, HNRNPUL2, HSD17B14, HSD17B3, HTRA1, HUS1B, ICOSLG, IDH3G, IDS, IFITM10, IGF2, IGFL1, IGFL2, IGFL3, IGFL4, IGHMBP2, IKZF5, INAFM1, INCENP, INPP5A, INPP5F, INS, INSYN2A, INTS5, IRAK1, IRF2BP1, IRF4, IRF7, ITGB4, IZUMO1, JAKMIP3, JMJD6, JOSD1, JPT1, KAT5, KCNJ14, KCNJ16, KCNJ2, KCNJ4, KCNK4, KCNK7, KCNQ1, KCTD2, KDELR1, KDELR3, KDM2A, KIF19, KLC2, KLC3, KLHL15, KLHL4, KMT5B, KNDC1, KPTN, LAMTOR3, LGALS1, LGALS12, LGALS2, LGALS3BP, LHPP, LLGL2, LMNTD2, LMTK1, LRFN4, LRP5, LRRC10B, LRRC27, LRRC3, LRRC45, LRRC47, LRRC56, LRRN4CL, LSP1, LTBP3, LTO1, MACROD1, MAFF, MAFG, MAGEA8, MAJIN, MAMLD1, MAP2K6, MAP3K11, MAP4K2, MARK2, MCMBP, MCRIP1, MECP2, MEGF6, MEIOSIN, MEN1, METRNL, METTL23, MFNG, MFSD11, MGAT5B, MGMT, MICALL1, MICU2, MIF4GD, MKI67, MMP21, MOB2, MRGPRD, MRGPRE, MRGPRF, MRGPRG, MRPL11, MRPL12, MRPL21, MRPL23, MRPL38, MRPL49, MRPL58, MRPS7, MTA2, MTG1, MTM1, MTTP, MUC2, MUC5AC, MUC5B, MUC6, MUS81, MXRA5, MXRA7, MYADML2, MYEOV, MYLK4, MYO15B, MYRF, NAA10, NAA40, NAALADL1, NADSYN1, NANOS1, NAP1L4, NARF, NAT9, NDUFAF8, NDUFS8, NDUFV1, NHERF1, NKX1-2, NKX6-2, NOL12, NOTUM, NOX1, NPAS4, NPB, NPLOC4, NPS, NPTX1, NPTXR, NQO2, NRXN2, NSMCE4A, NT5C, NUDT22, NUDT8, NUP85, NXF1, OAT, ODAD1, OGFOD3, OPN1LW, OSBPL5, OTOP2, OTOP3, OTUB1, OVOL1, OXLD1, P4HB, PABPC5, PACS1, PANO1, PAOX, PC, PCNX3, PCYT1B, PCYT2, PDCD2, PDE6G, PDK3, PDXP, PDZD4, PELI3, PFKL, PGS1, PHLDA2, PHRF1, PICK1, PIDD1, PITPNM1, PLA2G6, PLCB3, PLEKHA1, PLPP4, PLXNB3, PNPLA2, POF1B, POLA1, POLA2, POLD4, POLR1G, POLR2F, POLR2G, POLR2L, POU3F4, PPFIA1, PPP1CA, PPP1R14B, PPP1R27, PPP1R3F, PPP2R2D, PPP2R5B, PPP6R3, PRAP1, PRCD, PRDX3, PRDX4, PRDX5, PRPSAP1, PRXL2C, PSMB1, PSMG4, PSTK, PTCH1, PTCHD1, PTPRCAP, PTPRE, PTTG1IP, PVALEF, PWP2, PWWP2B, PXDC1, PYCR1, PYGM, QRICH2, QTGAL, RAB1B, RAB37, RAB3IL1, RAB40B, RAC2, RAC3, RAD9A, RASGRP2, RASSF7, RBFOX3, RCE1, RCOR2, RECQL5, RELA, RENBP, RFNG, RGS10, RHBDF2, RHOD, RIN1, RIPK1, RNASEH2C, RNF157, RNF213, ROM1, RPL10, RPL38, RPLP2, RPRML, RPS6KA4, RPS6KA6, RPS6KB2, RPTOR, RTN3, SAC3D1, SACK1E, SAP30BP, SART1, SAT1, SATL1, SAXO4, SCGB1A1, SCGB1D1, SCGB1D4, SCT, SCYL1, SDHAF2, SDK2, SEC14L1, SEC23IP, SECTM1, SEPTIN9, SERPINB1, SERPINB6, SERPINB9, SF1, SF3B2, SFXN4, SGSH, SH3BP1, SHANK2, SIPA1, SIRT7, SLC16A3, SLC16A5, SLC16A8, SLC22A11, SLC22A12, SLC22A23, SLC22A6, SLC22A8, SLC25A10, SLC25A19, SLC25A22, SLC25A45, SLC26A11, SLC29A2, SLC35D2, SLC38A10, SLC38A12, SLC39A11, SLC3A2, SLC47A2, SLC67A1, SLC9A7, SLITRK2, SMIM1, SMIM38, SMIM5, SMU1, SNRPD3, SNX15, SNX32, SOCS3, SOX10, SOX9, SPDYC, SPHK1, SPINDOC, SPRN, SPTBN2, SRP68, SRPK3, SRSF2, SRY, SSH3, SSR4, SSTR2, SSTR3, ST6GALNAC1, ST6GALNAC2, STIP1, STX5, SUMO2, SUMO3, SUN2, SYCE1, SYNGR2, SYT12, SYT7, SYT8, SYVN1, TACC2, TAF6L, TAF7L, TALDO1, TBC1D10C, TBC1D16, TBCD, TBP, TBX10, TCIRG1, TEN1, TEPSIN, TESMIN, TEX13A, TEX19, TEX28, TEX36, TH, THOC2, TIAL1, TIGD3, TIMM8A, TIMP2, TK1, TKFC, TKTL1, TM7SF2, TMC6, TMC8, TMEM134, TMEM138, TMEM151A, TMEM179B, TMEM184B, TMEM185A, TMEM187, TMEM216, TMEM223, TMEM235, TMEM258, TMEM35A, TMEM80, TMEM94, TNKS2, TNNI2, TNNT3, TNRC6C, TOLLIP, TOMM22, TP73, TPCN2, TPRG1L, TRAPPC10, TRIM47, TRIM65, TRIOBP, TRMT10A, TRMT112, TRMT2B, TRPM2, TRPM5, TRPT1, TSEN54, TSGA10IP, TSPAN10, TSPAN32, TSPAN4, TSPEAR, TSSC4, TTC9C, TTYH2, TUBB2A, TUBGCP2, TUT1, UBALD2, UBE2G2, UBE2O, UBXN1, ULK2, UNC13D, UNC93B1, UNK, UROS, USH1G, USP22, USP36, UTF1, UTS2R, VCF1, VENTX, VMA21, VPS51, WBP2, WDR11, WDR45B, WDR74, WRAP73, WRNIP1, XKR3, XKRX, YIF1A, ZACN, ZBTB3, ZDHHC24, ZFPL1, ZFX, ZFY, ZMAT1, ZNF195, ZNF367, ZNF510, ZNF511, ZNF711, ZNF750, ZNF782, ZNHIT2, ZNRD2, ZRANB1
Column: 41467_2024_52811_MOESM8_ESM.xlsx-Tabelle1-Unnamed_2

Genes (141): AANAT, ABCA13, ABRAXAS2, ACADSB, ADAM12, ADH7, AFMID, AIG1, AJAP1, AOPEP, ARMCX4, ASRGL1, ATE1, BAIAP2, BAIAP2L2, BEST1, BRWD1, CCDC27, CCDC40, CCDC57, CD151, CDC14B, CDC42EP4, CFAP410, CHST15, CPSF7, CRPPA, CTBP2, DACH2, DENND10, DNAH17, DNAI2, DOCK1, DRC8, EIF3A, EIF4A3, ELFN2, ENGASE, FADS2, FGFR2, FOXC1, FOXF2, FOXI2, FTH1, GATD3, GMDS, GNAQ, GOLM2, HABP4, HAX1, HEMK2, HGS, HSBP1, IGFN1, IGHMBP2, ING5, INSYN2A, KCNJ16, LAMB4, LILRB3, LMTK1, LONRF1, LRP5, MAGEA8, MALRD1, MAP1B, MAP2K6, MAP3K11, METRNL, MGMT, MICALL1, MICB, MOB2, MOSMO, MRPL21, MRPS7, MYH13, NIBAN1, NOTCH4, NQO2, NSMCE4A, NUDT15, NUP85, OGFOD3, PANO1, PATL1, PCNX2, PDCD2, PIDD1, PKHD1, PLA2G6, POLA2, POLR2L, PPFIA1, PSMB1, PTCH1, PWP2, PXDC1, RAB2A, RAB3IL1, RABGEF1, RHBDF2, RNF2, RNF213, RPLP2, RPTOR, SACK1E, SAXO4, SDK1, SDK2, SHANK2, SLC25A10, SLC25A22, SLC25A52, SLC39A11, SRP68, SSBP2, STX18, TAF4B, TALDO1, TBC1D16, TBCA, TBCD, TEX36, THSD7B, TK1, TMEM258, TNRC6C, TRAPPC10, TRIOBP, TSPAN4, TSPEAR, UBE2O, UPF3A, USH2A, VWDE, VWF, ZCCHC10, ZNF43, ZNF750, ZRANB1
Column: 41467_2024_52811_MOESM8_ESM.xlsx-Tabelle1-Unnamed_8

Genes (11): ASH1L, CDH26, CFAP65, COL14A1, COL17A1, DPP10, EPPK1, PKP1, SLC4A9, SLC67A1, STAC
Column: 41467_2024_52811_MOESM12_ESM.xlsx-Tabelle1-Unnamed_2

Paper: PMC11447269
